Paper: PMC4032224
Source: Rummagene, which extracts columns of genes from supplementary tables. Genes are given as human symbols even where the study used another organism, and not in the table's order.

Column: v1.xml-Table_1-Target_Protein
Genes (5): SLC22A7, SLCO1B3, ABCC5, ABCG2, ABCC4

Column: v1.xml-Table_2-Gene
Genes (30): SLC22A12, SLC22A1, SLC22A11, SLC22A6, ABCC6, SLC10A2, SLC22A4, ABCC2, ABCC3, ABCC5, SLC15A1, ABCB1, SLC22A3, SLC22A2, SLCO2B1, SLC47A1, SLC22A8, ABCC1, SLC47A2, SLC22A7, SLC22A5, ABCB4, ABCC4, SLC15A2, SLCO1A2, SLCO1B3, SLCO1B1, ABCB11, SLC10A1, ABCG2

Column: v1.xml-Table_2-Protein_Name
Genes (21): SLC22A12, SLC47A1, SLCO2B1, SLC10A2, SLC10A1, ABCC5, SLCO1B3, SLC22A4, ABCB4, ABCC3, SLC15A2, SLCO1A2, SLC15A1, SLC22A5, ABCB11, ABCC4, SLC22A8, ABCG2, SLCO1B1, SLC47A2, SLC22A7
